Paper: PMC11565817
Gene lists read by software from the paper's tables and supplementary files (Rummagene). Names were converted to human gene symbols, whatever the organism studied; row order is not kept.

Column: media-3.xlsx-Table_S9-factor
Genes (1786): CHAMP1, STAT5A, SOX6, TERF2, EBF3, RBM39, ZNF75A, ZNF331, MAU2, DICER1, GLMP, ZNF786, ZNF490, CDK6, OTX2, ZNF622, ZNF292, ZFP30, ZNF101, BRF2, BAHD1, LRIF1, TFAP2C, ZNF347, ZBTB44, KANSL1, TRRAP, INTS3, ZBTB37, SMARCA5, MAFF, ZNF408, SOX17, SMC1B, IRF4, E2F3, MBD1, ZSCAN5B, HSPA1A, PAXIP1, TP73, ZNF142, EN1, TOP1, LMO3, PAX9, NXF1, PHF10, SAFB2, CBFB, EGR1, ZNF792, CPSF7, FOXA1, TBX21, ZNF569, ZNF530, MAPK1, ZNF711, ZSCAN23, PBXIP1, CDAN1, GATA1, BMAL2, JUN, MED21, ATF7IP, ELANE, ZNF326, PITX3, RBM22, SRPK1, ZNF227, PHF12, ZMYM2, MED16, TAL1, NR5A1, ELF4, TAF1, ZMIZ1, LMNA, BCOR, HOXA11, CEBPG, CBLL2, ARRB1, REPIN1, NME2, PIAS4, PROX1, ZNF417, ZSCAN4, ZNF140, ING4, CUL4B, THRB, MIER1, ZNF410, MEOX2, NKX6-1, PCBP2, ZBTB26, ZNF17, NCOA1, TAF5L, GGCT, HIC2, BRCA1, BRWD1, JAZF1, ZNF543, TBPL1, HDGF, ZBTB3, CNOT3, FBXO44, MYOG, ETV3, ZNF488, MITF, CAMTA1, BCL6B, SATB1, BRD4, ZNF444, IRX2, GABPA, HMGB1, GMEB2, UPF1, SERPINE1, RYBP, STAT1, TAF15, ZBED5, XRCC4, ATF5, ZNF518B, ZBTB14, HES5, LRRFIP1, ERCC6, ZNF784, COIL, NR2C1, MEF2D, ZNF607, ZNF624, MYOCD, PPARA, AKNA, ZIK1, CBX5, PHB1, HOMEZ, ZNF219, RELB, HSP90B1, TSHZ1, ZNF616, ZNF697, HNRNPC, SOX3, NRL, PPARD, ZFP62, HIRA, MCM2, NR5A2, RBM17, POLR2C, SKIL, HNF1A, MLLT1, ZHX2, THAP7, KLF1, ID3, TDRD3, SRPK2, AR, GATAD2B, ZSCAN31, ZNF57, DACH1, DDX39B, ZSCAN16, MTOR, BICRA, ZNF791, ZBTB8A, ZFC3H1, ZNF117, ZNF608, MYBL1, FANCD2, SOX15, ZNF333, GPS2, ZNF341, ACTR5, S100A10, ETV5, MLLT3, ZNF300, STAT5B, HINFP, ZBTB2, ZNF71, MBD4, ELK4, CASP3, ZBED4, ICE1, SOX1, KAT6A, KLF5, ELOA, LMO2, RNF2, BCL6, ICE2, RNASEH2A, HOXD11, TGIF2LX, ZNF584, QRICH1, MXD3, ALOX5, SRCAP, ZNF552, DDX17, ZNF680, L3MBTL3, PCGF6, ZNF589, CXXC5, ZNF547, EBF1, REL, SNAPC1, ZNF211, MXD1, ZNF416, ZNF785, WT1, GLIS3, WRN, RPA1, SPEN, ELF3, XRCC1, SCRT1, STAT4, HIF1A, HBZ, HAT1, ZNF677, BPTF, PTEN, ZNF572, CPSF3, MYRF, NFRKB, TCF19, HMGN2, ATM, FOXD3, PPP2CA, ZNF513, BATF3, GABPB1, DLX5, NFE2L1, RUNX1, ZNF23, ZNF146, SP1, BRDT, TRAFD1, TUBG1, GATA2, F2RL1, TRPS1, ASH1L, KDM5A, LCOR, ZNF549, ASCL1, SETD7, PAX5, ONECUT1, NR3C2, IKZF1, KDM4C, HOXC9, AKAP8, ZSCAN5C, PAX8, ZKSCAN3, ZSCAN20, BNC2, SMAD4, ING5, ZFP42, CPSF6, HNRNPUL1, ZNF773, ASH2L, NFYB, ZNF232, FGFR1, UBE2A, POU2AF2, ZNF700, CUX1, RBM26, HAND1, ZNF79, BANF1, ZC3H11A, ZNF225, AFF4, CREM, INTS10, ZNF280C, SATB2, PTBP1, CTCFL, PTTG1, GFI1B, ETV2, ZNF556, BRF1, THRAP3, ZBTB6, SET, TEAD4, SF3B1, ZNF280D, HHEX, SRSF1, SOX4, UBP1, HOXC13, RUNX2, POLQ, NPAS2, RAG2, ZNF423, CIITA, ZNF157, ELK3, FLI1, MZF1, DONSON, ETS1, NONO, TBL1Y, ZNF395, TWIST1, PITX1, TBL1XR1, ZFP37, MEAF6, RORC, PRRX1, POU2F1, ZNF25, ZNF311, LIG4, CTR9, ELL2, CPSF1, ZNF77, IFI16, NIPBL, GTF2A2, ZNF138, ZFP82, RFX2, DPF1, RBFOX2, SRSF4, ARID4A, LEO1, RFXANK, PHTF2, CARM1, ILK, ZMAT4, NCOA6, ZNF404, ZBTB10, ZNF843, ZNF532, MBD5, GLI2, HOXB7, ELL, ZNF230, ZNF850, NPAT, ZNF134, NUP98, NELFB, PHOX2B, SIX1, LHX2, MYH11, ZNF565, IRF8, PPARGC1A, POU2F3, GRHL3, TCF7, NEUROD1, SUPT6H, CSNK2A1, TLX1, MGA, ZNF250, ZNF213, EZH1, PAPOLG, SETX, MAFK, KLF3, ZNF195, PRMT1, ASXL3, TCF12, ZNF3, ZGPAT, MLX, PURB, MAFG, FOXR2, PBX3, SMC3, RARB, PSIP1, MYCN, HNF4G, THAP9, MBD6, CRTC2, AATF, HNRNPK, MYF5, KAT2A, RBMX, HJURP, DDIT3, USP7, STAT2, NELFCD, ZNF670, ATXN7L3, TFAP2A, CHD8, ZC3H8, LHX5, OVOL2, HES7, LIN54, TCFL5, PCF11, SMARCC1, ALKBH3, PDS5B, ZNF782, HAND2, GLIS2, TBX18, ETS2, ZNF641, ZNF776, TBP, TP53, CUL4A, CEBPB, CEBPZ, NFATC4, VCP, NSD3, NR2E1, ZNF441, BCL11B, CHD3, JUNB, BCL11A, HDAC1, ZNF114, SP3, NFAT5, BDP1, HOXA9, ZFP91, ID1, MEF2B, ZNF207, TSC1, HDAC3, ZNF639, PHF5A, SETD1A, SIRT7, SOX21, SRSF3, ZC3H4, NOTCH1, ZNF891, SAG, ASCL2, ZNF778, TIGD6, TRIM33, RFX5, FOSL1, ZNF551, HOXD4, PRDM2, ZNF664, BCL9, SIRT3, CSTF3, ZNF687, DMAP1, BHLHE40, ESRRA, CDT1, PLAG1, SUMO2, TFAP2B, CDK11A, SMARCA4, ZNF425, CDX2, NAIF1, CDK9, SRF, BCL10, FOXS1, KLF15, ZNF581, NAT10, INSR, ERG, ATF3, CCAR2, HDAC8, CSTF2, DNA2, ABI1, STAT6, ZNF215, SYNCRIP, ZNF678, ZNF503, PRPF4, ZNF764, CREBL2, RBBP4, HSF4, AIM2, ATRX, ZBTB12, BRD3, TRIM37, ZNF544, TFCP2, REST, TBXT, XRCC6, MRE11, ZFX, CBX2, NABP2, IRF1, PAWR, KLF7, PBX4, ZNF740, NUTM1, ZNF33A, ZNF257, STAG2, MATR3, THRA, PHF8, ZNF710, ZNF319, HDAC4, LIN28B, CREB1, SALL2, NR3C1, NFATC1, DKC1, FOXO3, ZIC2, BCL3, NFKBIA, FBP1, ZNF26, GTF2B, HOXD1, FOXC2, RBM14, POLH, NR2C2, MLLT6, ZNF704, EHMT2, TP53BP1, ZNF2, ZNF600, PTBP3, ZNF184, BCORL1, CREB3L1, DMRT2, RAD51, ARID1B, ZNF343, DDX5, ZNF674, VDR, TRIM25, EMSY, ANAPC1, RBAK, ZNF335, MED26, PRTN3, PCGF3, PARK7, CBFA2T2, RBBP7, VEZF1, OGA, BMI1, OVOL3, MEIS2, NFIL3, KMT2C, TCF21, ALYREF, ZXDC, DPF2, MECP2, SIPA1, ZNF396, NAB2, ZNF143, ZNF576, POU2F2, KDM1B, ZNF175, LARP7, ZNF180, INTS11, DUX4, ZNF432, HOXB4, RBL1, RBBP5, KDM3B, TRIM24, EPCAM, ZNF398, PRDM11, ARID2, STAG3, PREB, PTF1A, NR4A1, ARID3B, FERD3L, WAPL, HEMK2, SLC30A9, TFCP2L1, ZNF586, PBX1, OSR2, ZNF302, TCF7L1, ZNF214, PCGF1, ZNF696, REC8, ZMYND11, GATA6, TOE1, DDX11, CHD4, MDN1, ZNF212, POLR3C, XRCC3, ERF, ZNF699, ZFP64, CPSF2, PRKDC, ZNF579, WDHD1, GTF3C5, NR1D1, DYRK1A, ZFP36, SMAD2, KMT2B, SMARCD1, SLFN5, SHOX2, HIVEP3, SUPT5H, CAMTA2, ZNF830, KMT2A, NFIA, BARX1, SAP130, PHF21A, UBE3A, ZNF37A, CDK7, NUFIP1, CCNT1, PHIP, MED1, MED6, CNBP, ZBTB17, IRX5, ATOH1, AFF1, HEYL, ZSCAN32, SMC4, TRERF1, ARNT, CXXC1, SCRT2, UBTF, LMNB1, ZNF585B, TRIM28, SIX5, PPP1R10, SREBF2, ISL1, ZNF282, NR1I2, ZNF324, DNMT1, INTS6, TAF2, SNAI2, MCM3, ZNF263, TCF4, JRK, ZNF800, ARID4B, ZNF8, ZNF337, ZNF557, ZBTB9, MLXIP, ERCC2, WWTR1, MDM2, OBI1, FANCM, RUNX3, PHF19, CDKN1B, ZNF256, ZNF280A, ZNF449, ZNF701, SUPT16H, CIZ1, ZNF695, HDAC9, THAP4, RBBP8, ATF1, ZC3H10, LCORL, DRAP1, ZNF462, ZNF583, ZNF658, ZBTB7A, DTL, BAP1, ZNF354B, EHMT1, ZSCAN9, ZBTB5, BACH2, IRF2, TCEA2, DZIP1, PCGF2, SMARCE1, IRF2BP2, AUTS2, ZNF501, STAT3, HNF1B, ZNF367, SOX8, CD74, ZNF486, MAX, HOXC11, VRK1, OLIG2, ZNF660, MAP1LC3B, TSHZ2, HOXC5, PRDM1, ZNF430, NLRP2, RARA, SMC1A, ZNF30, NCAPH2, RB1, RAD21L1, MYNN, ATR, NCOA2, MIF, YWHAZ, GTF2F2, SAMD1, KAT5, MYBBP1A, RBM15, ZNF174, TSC22D2, IRF5, SIN3B, FOXA3, MBD3, SMAD1, PRKCQ, SOX5, GTF3C1, CRTC1, EPOP, PDS5A, HES1, METTL14, FOXO4, NR0B2, DEAF1, KANSL3, ZNF92, GTF3C2, ZNF737, NCAPG, AHCTF1, FOXO1, MAZ, TBX5, KLF14, ZNF12, TEAD2, ZNF205, NR0B1, NFYA, ZUP1, HMGN4, NFXL1, ZNF366, ZXDB, ZNF264, ADNP2, TEX10, SNAPC5, IGF1, ASF1A, GPBP1L1, IKZF3, NFKB2, ZNF394, NCBP1, EGFR, HOXA6, ARHGAP35, FOXH1, RAC1, ZNF816, ASXL1, TP63, SETD2, TSC22D4, ZNF460, MAML3, NR2F2, BRPF1, DNMT3A, HCFC1, MYC, NCOR2, INTS5, SCMH1, ARID1A, GUCY1B1, ZNF654, SUPT20H, EZH2, ZNF510, RCOR2, TEAD1, ZBTB24, MAPK14, ZNF414, RERE, NANOG, KDM6B, CRX, ZNF253, RUVBL2, HEY1, ZFP3, THAP8, AHDC1, ZNF438, CHCHD3, ZNF558, MED12, ZMAT5, ZNF165, INO80, NFATC3, HECTD1, PAX6, ZBTB25, RIOK2, ZNF484, HMG20B, ZSCAN26, HNRNPL, CREBBP, THAP12, ZNF133, ZNF280B, SMCHD1, BRD8, FOXA2, YAP1, TET2, MYOD1, OLA1, LHX6, SOX2, HOXB6, RPA2, ZNF34, MAF, MNT, NFE2, HOXB2, SMARCA2, SP4, APC, CGGBP1, ZNF703, BOD1L1, YBX1, HSF2, KDM5C, ZNF7, WDR77, HMG20A, ID2, HMGB2, HBP1, BRD9, HIC1, CIC, TAF3, CCNE1, PML, ZNF775, SETDB1, CREB3, CTSG, AEBP2, DROSHA, PRMT3, PRDM4, NUP93, USF2, NFATC2, QKI, ZNF383, USP22, MED13, ESRRB, ZNF772, JARID2, NSD2, ZNF473, ZZZ3, CREB5, WIZ, NFIX, EPAS1, SUMO1, USF3, ZNF224, POGZ, ILF3, JADE3, KMT2D, YY1, GATAD2A, ZNF10, OGT, ZNF239, ZNF41, HLF, PKM, ZNF615, MBD2, SPDEF, NUDT21, ZNF580, LMTK3, NUP214, CBFA2T3, ZBTB40, ZNF865, KAT7, ZBTB48, VGLL1, PIAS1, IRF9, CBX4, RBPJ, NPM1, PDX1, SNRNP70, LEF1, TCEAL8, CAVIN1, GTF2I, SS18L1, KAT6B, GTF2H2, COPS2, POU2AF1, SALL1, KLF6, ERBB2, ZBTB7B, ZFP69B, KDM5D, HLTF, TRMT112, ZNF433, TET3, DNAJC2, NFE2L3, FOXL2, MED31, ALKBH1, VSX2, PLSCR1, TCF25, ZNF48, CHAF1A, NR1H2, FEZF1, MED30, KDM6A, TCF15, ZNF623, CDX4, PGR, JDP2, SMARCA1, HDAC6, BUB3, TLX3, AHRR, MBD3L2, ZNF691, TFDP1, XRCC5, CUL3, ZNF750, FOXJ2, ZNF350, HOXA3, MRTFA, ERCC8, CCND2, ATAD3A, WRNIP1, ZNF560, CBX1, ZNF155, SSRP1, TBX2, NFKB1, ZNF16, CSRNP3, GTF2H2C, TOP2A, GMEB1, HOXB8, ZNF692, SLBP, TLE3, NFYC, BANP, NCOA4, NOS2, ZNF593, MCRS1, CEBPE, MNX1, FOXB1, CTBP1, EEA1, INTS13, CDC73, DNMT3L, HMGXB3, TRMT13, RLF, ZNF619, PAF1, ZNF112, SFPQ, ZNF766, SKP2, ZNF671, PKNOX1, ZNF511, ZFP14, HOXC8, HK2, ZNF652, ZNF426, SMYD3, CDC16, GNL3, MSC, SMARCAL1, SOX13, EP400, CCNT2, DCP1A, SON, MED8, SP7, KLF12, ZNF768, ZNF33B, ZNF839, ZNF516, PRDM12, ZNF202, HOXA13, ZNF20, MIXL1, DMTF1, MAF1, PGBD5, ZNF436, GLI1, FOXP1, ZNF223, POU3F2, ATOH8, ZNF266, SIX2, POU6F1, RBM34, RARG, TOX, PBRM1, HOXA7, ARNT2, ZEB2, YEATS4, ZEB1, ZNF19, E2F1, SAP30, RIOX2, STAG1, RORA, GTF3A, CERS6, G3BP1, DAXX, BRD7, MIER2, FOXC1, ZNF570, FOSL2, ZBTB43, GLI4, MTA1, MTHFD1, ZNF571, GRHL2, NKX2-2, ZNF234, ZNF221, ZBTB21, ZNF717, NBN, FOXF1, HEXIM1, TBX3, ZNF121, ZNF44, DOT1L, ZSCAN12, SMAD3, RFX7, ZNF317, CBX6, PRDM15, COBLL1, ZBTB11, ZKSCAN8, RAG1, RCOR3, ZNF391, ZKSCAN1, MCM5, BAHCC1, PPP2R1A, CDK2, POU5F1, ZNF526, GATAD1, NEIL1, ZNF668, BRCA2, YEATS2, NFE2L2, ZMYND8, LHX4, MKI67, IKZF4, DEK, PLRG1, INTS15, ZBTB42, ETV1, NR2F6, THAP1, ELK1, WDR82, MAFB, S100A9, GFI1, FOXP2, ZNF592, HES4, PRAME, CHAT, JUND, EOMES, FOXF2, HMGN1, RUVBL1, NR2F1, AGO1, U2AF2, SMARCC2, EED, SMC2, SPI1, CHD6, ETV4, SMAD5, ZNF251, MTF1, FXR2, SOX10, HNRNPH1, NR4A2, NRIP1, NR1H4, TFEB, ATF2, ZBTB39, SP5, PHF13, SCML4, CBX7, TEF, DR1, GPN1, SNIP1, TTF2, HMGXB4, DDX20, ZNF577, LDB2, RNASEH1, ZMAT3, ZNF596, ZNF334, WAS, RFX1, KLF10, HESX1, MYF6, KLF13, RHOXF2B, FBL, SRSF9, SS18, E2F6, MORC2, ESRRG, TFE3, CLOCK, MLLT10, MED22, ZFP36L2, GRHL1, KDM3A, OSR1, SVIL, HMBOX1, MTF2, HIF3A, KDM1A, ISL2, SIRT6, BCLAF1, ZFY, ESR2, ELF1, ZBTB20, HMGA1, NFIB, AGO2, ZNF197, CREB3L2, MECOM, ZNF124, JMJD6, ZNF260, OTX1, ZNF70, DBP, THOC5, ZNF610, ZNF485, QSER1, TIGD3, ZNF598, PRRX2, ONECUT2, PRMT6, ZBTB16, VPS72, ZNF707, JMJD1C, TFAM, GLYR1, PATZ1, SP140, RBL2, KDM2B, CSDC2, ZNF84, INSM2, AHR, ARID5B, TERT, TAF9B, YY2, HOXA5, CC2D1A, ARID3A, MIER3, FOXJ3, ZMYM3, ZNF761, SCML2, PHF20L1, ZNF605, ASPSCR1, ZNF521, ZNHIT1, FXR1, MCM7, LRWD1, KDM4B, CASP8AP2, GZF1, LMO1, ZBED1, UBR5, RAD21, YBX3, ZFP1, CDK8, CSDE1, ADAR, NFIC, NKX2-3, ZSCAN29, ZNF524, SALL4, IKZF5, ZNF512B, RTF1, ZNF555, ZSCAN22, ATF4, SRSF7, TCF7L2, FUBP3, SUV39H1, NCAPG2, TAF1C, ZNF597, ZNF777, ORC1, GABPB2, WDR33, PROSER1, ZIC5, MED4, CTCF, MEN1, ETV6, ZNF780A, HOXA4, PDHA1, PARP1, U2AF1, ZNF362, MYB, ASXL2, NELFE, SP2, EWSR1, FOXP3, LDB1, KLF17, ZNF397, OVOL1, MPHOSPH8, KAT8, ZNF529, ZNF518A, CDC5L, SNAPC4, KCMF1, FOXQ1, HMGN3, ZNF662, ZNF491, PAX2, EVX1, E2F4, HSF1, ZBED2, NHLH1, ZHX1, GATA3, ERH, ZFHX4, NCOA5, PALB2, MGMT, FOXK1, IRF3, MYBL2, XPO1, FIP1L1, SPIN1, GTF2E2, FMR1, ORC2, CASZ1, HOXB13, ZNF281, ZNF277, UBE2I, MED25, HMGA2, ZNF655, ZNF550, EGR2, ZBTB4, TRIP13, CHD2, ZKSCAN5, CDYL, SUZ12, SKIC8, RUNX1T1, PSMD1, MED7, TET1, KLF4, ZNF587, SREBF1, ZSCAN21, SFMBT1, ZFHX2, HNRNPLL, ZNF621, HNF4A, FOXN3, ZNF451, ADNP, KLF11, SOX9, ZNF609, KDM2A, KHSRP, L3MBTL2, HEY2, CDC45, PHF6, HES2, SMN1, SOD1, EP300, NKX2-1, NCOR1, NETO2, CTBP2, LYL1, RXRA, BACH1, DMC1, FOSB, ZNF574, ZNF248, ATF6, ZNF318, ZNF329, ZBTB33, PBX2, TEAD3, ZNF747, PSMB5, TFDP2, NEUROD2, MBNL3, SNAPC2, FOXK2, ZNF132, DCP2, ZNF274, CDYL2, E2F5, SP110, ELAVL1, CBX8, PRDM6, LIN9, DDX21, HIVEP1, RING1, ZNF169, AICDA, FOS, TOX2, ZNF883, NFKBIZ, ZNF189, DNMT3B, ZNF76, SNAI1, DLX4, POLA1, SALL3, ZNF507, DPPA3, ISX, PHF20, ZNF18, ZBTB34, ZNF83, MXI1, BMAL1, CHUK, ZNF646, TAF7, ZNF837, INTS12, ZNF24, PYGO2, PPARG, NKX3-1, METTL3, SOX18, NKX2-5, ZNF514, BHLHE41, ZNF713, NRP2, SIX4, ZNF445, CRY1, ZNF611, ERCC3, USF1, CEBPA, NELFA, PCGF5, TUT4, GATA4, SMAD9, KDM5B, IKZF2, MTA3, ZBTB49, RXRB, XRN2, CEBPD, CTNNB1, WDR5, ZNF431, CHD7, NR2E3, HOXD13, GLIS1, ZNF644, NUP153, TERF1, NKRF, ZNF493, E4F1, FUS, HOXB1, FOXP4, E2F8, NRF1, ZNF276, ZNF296, ZNF709, YTHDC1, KLF8, TOP2B, HNRNPA2B1, ZNF770, TGIF2, ZFP41, E2F7, ZNF483, ZNF316, PAX7, MRTFB, PRDM14, CHD1, SAFB, TOX4, CDX1, ZNF346, ZBTB46, PHC1, MSH6, HOXD9, DDX55, BRPF3, ZFP2, ZNF217, SKI, MED9, HOXB5, RORB, ZBTB1, MESP1, LBX2, GRWD1, MTA2, KLF16, NUCLEOLIN, ING2, SIN3A, PRMT5, ZNF384, NKX2-8, TASOR, NOTCH3, ZSCAN30, SP140L, MAP2K1, SMARCB1, KDM4A, RBM25, TRIM22, ZSCAN18, FUBP1, ZSCAN5A, ZNF561, GTF2F1, KAT2B, PCNA, TFAP4, MEIS1, ZHX3, NCOA3, RREB1, MXD4, FOXM1, CBX3, SIRT1, ZNF407, CPSF4, NR4A3, ZBTB38, MAML1, ATF7, MEF2C, GREB1, ZNF629, EHF, TARDBP, CDK12, DIDO1, BBX, BRD1, E2F2, ID4, APOBEC3B, MEPCE, PRDM10, SOX11, RFX3, CSE1L, ZNF148, NR1H3, ZNF626, BATF, ZNF354C, KLF9, ESR1, HDAC2, BACC1, RFXAP, PADI2, THAP11, PHB2, PCBP1, EMX1, RCOR1, PHF2, RNF20, BRD2, MSX2, ELF2, TRIB3, XBP1, NEDD4, ZNF512, ZNF548, PABPC1, ZNF446, TCF3, DLX6, ZNF614, RELA, MEF2A, ZNF382, WTAP

Column: media-3.xlsx-Table_S9-Unnamed_1
Genes (1786): ORC2, MTA3, ZNF33A, ELF4, ZNF319, ZXDC, JADE3, ZNF556, LMO3, TBX21, SOX21, ZNF664, CDAN1, ZNF491, ZNF417, USF2, ZNF70, TLE3, ZNF584, IRF5, KMT2D, HOXA7, ZBTB8A, ISL2, CBFA2T3, NFKBIA, MAU2, TBP, LEO1, FOXA3, ZNF750, ZNF707, POLR3C, EPOP, MED13, VEZF1, FOXP1, HDAC8, FBXO44, RERE, PITX3, ZFHX2, ZHX3, NCAPH2, NABP2, CHAMP1, POLQ, INTS6, INSM2, ASPSCR1, MBD3, YEATS4, NR2C2, ZNF3, PTF1A, MEF2C, RLF, PRRX1, ZNF462, KLF16, ARID3B, ZNF324, ZNF577, NCOA6, WTAP, ZBTB37, ZNF404, GGCT, ZNF280B, GTF2B, HNF1B, ZFP41, ZIK1, MED25, FMR1, TFDP1, RBBP8, ZNF652, DOT1L, GTF3C1, ZNF334, STAT2, ZNF776, ZNF367, ELF2, ZBTB25, THAP8, CEBPG, MYRF, TEAD2, NKX2-8, GTF2I, SNIP1, PHF19, SIPA1, ETV1, MAPK14, RCOR3, BACH1, THAP1, NKX2-1, HMGN3, ZNF524, PCGF5, MYOG, NR1H4, ZBTB7B, DNMT3L, NEUROD1, MEF2D, SOX17, ZZZ3, INTS10, ARNT2, WRN, KDM1A, INTS11, STAG2, PAX9, WDR77, ZNF511, MNX1, SUZ12, GLI2, STAG1, SOX18, SIRT6, NFIL3, PLRG1, TSHZ2, KLF6, ZNF260, PABPC1, KDM4A, ZC3H4, POU3F2, RBAK, SP1, ZBTB10, CDC16, ZNF800, FERD3L, MAML1, XRCC3, NR2C1, RBMX, ZNF850, TET1, FBL, ZNF766, TOX4, FOXL2, CDK7, PSMB5, ING2, ZNF596, SIX4, DROSHA, MAP1LC3B, KAT6B, CAVIN1, HMG20A, ZNF414, GMEB2, RFX1, ZKSCAN5, TRIM33, ZBTB2, NR4A2, TDRD3, ELK4, SMARCC2, CEBPZ, ESR2, CHD8, ZSCAN22, SFMBT1, PRTN3, RBM14, CDYL, CTBP2, ZNF711, SALL4, E2F2, DICER1, SOX2, NFKBIZ, QRICH1, ADAR, RPA1, ZMYM2, MYOD1, MAFG, SMARCD1, ZNF280D, SREBF2, ZNF318, SP5, LHX5, ERBB2, OTX2, RPA2, ZNF710, NME2, KHSRP, TOP2A, SNAPC5, ZNF341, TCF19, EN1, TCFL5, DLX4, ZNF451, ATR, VRK1, ID2, ATXN7L3, EHMT2, ZNF677, METTL14, ZEB1, NR1H3, CRY1, OVOL1, SIRT7, ZNF503, CXXC5, GRHL1, NFYC, ZBTB16, MDN1, BANP, ZNF146, ZNF782, ZNF24, MGMT, RAD21L1, POU2F1, ERH, RBPJ, JDP2, ZNF703, SALL2, CDC45, ABI1, CLOCK, ZNF571, EBF1, DDX21, AICDA, PRDM12, SAP30, PCBP1, STAT5A, PPARD, ZNF616, MXD1, PAWR, KLF1, ZNF423, ASH1L, CSRNP3, AEBP2, XRN2, NUFIP1, USP7, ETS1, MED30, ZNF202, PRAME, BRD3, SYNCRIP, CHD3, ZNF157, ATM, ZNF589, BRD9, ZNF71, ZNF843, MBD3L2, TFAP2B, EED, TUBG1, MCM3, CDK11A, MXD3, TRIB3, VDR, ZNF33B, SSRP1, HES2, SPDEF, MBD2, THAP12, ZBTB34, MAFF, ZBTB39, NFYB, KDM4B, MYBL2, CHD6, KLF8, STAT3, MLXIP, HMGA2, ZNF232, OBI1, TFAM, DPPA3, BRDT, HSF2, WDR82, ZNF362, RUNX2, ZNF792, CHD7, THAP9, BRF2, HOXA6, ERF, NCOR2, ZNF10, SRPK2, ZNF518B, DTL, CAMTA2, WDR33, IRF2BP2, TCF25, REC8, KDM3B, ZNF366, CC2D1A, BRD7, ZFP2, HNRNPA2B1, CHAF1A, SAFB, ZNF483, SMAD4, ZNF516, DMTF1, NUP214, TEAD3, FOXP4, ZNF394, ZBTB7A, SMCHD1, ZFP36L2, SMAD1, PRPF4, HNRNPLL, ZNF395, EPCAM, HEYL, EBF3, EMSY, ZNF641, HDGFL2, ZNF778, NFIC, RFXAP, FBP1, PARK7, ZNF551, PPARG, ZBTB1, PREB, NKX6-1, IRF2, QKI, MTHFD1, ZNF654, ZIC5, TRAFD1, ZNF644, GATA1, CREB3L2, MAP2K1, ZNF114, RFX3, NFXL1, BCL3, RNF2, ZNF621, SKIL, MEAF6, SOX4, PRMT3, SETDB1, MCRS1, ZNF513, ZNF493, CUL4A, ONECUT2, ZNF561, FOXO3, S100A10, HAND1, ZNF548, ERCC8, PBX1, ATOH8, NOS2, CBLL2, BARX1, HDAC4, HSF1, MBNL3, DNAJC2, CTSG, ZNF180, ZHX2, RCOR2, POLH, EWSR1, ICE1, ZNF383, CREB3, RING1, SAFB2, OGT, PHF6, HNRNPUL1, MYF5, KDM6B, FGFR1, NCOA1, ZNF234, MCM5, PML, FOXA2, TRIM22, ZMYND8, SPEN, ZNF446, TIGD6, KLF3, MEIS1, NR1I2, SALL1, ERCC3, PHF20L1, IKZF3, SOX6, TFAP4, CREB5, HDAC3, ZSCAN30, PIAS1, PCGF3, STAT5B, TOX2, SMN1, RUVBL1, ATF5, HMGXB4, MYH11, NFIA, ZNF251, ZNF891, MBD5, INO80, CASZ1, AUTS2, TRIM28, ATRX, CDK2, HES7, PRDM14, ZNF668, SMARCA2, PLAG1, LMNB1, CIZ1, GREB1, HIRA, SOX10, RNASEH1, SMC1A, ZNF837, ATOH1, HEY2, LHX2, TCF21, ZBED1, ETV4, NR4A1, ZNF121, PADI2, CBX8, SLC30A9, NAB2, OVOL2, ZNF280C, VSX2, HLTF, ZNF512, HMGA1, HOXB4, ZNF883, GATA4, FOXP2, BAP1, OSR1, ZNF438, PTTG1, CNBP, DEAF1, MECOM, WAPL, KDM4C, MAFK, ATF2, CEBPE, CDX2, ZNF558, AGO1, KLF11, BRPF3, ZBTB12, ZNF610, ZNF391, CDYL2, SUMO2, DAXX, ATF1, FXR1, ZNF512B, ZNF174, MRTFA, COBLL1, PAX8, HMGN2, BOD1L1, ZNF600, DPF1, KAT2A, CTCF, ACTR5, OLIG2, EZH1, TARDBP, MSH6, KDM2A, ZSCAN5A, PHF20, ZNF416, NFE2, SATB1, ZNF430, TBL1Y, CARM1, PPARA, CREBBP, KAT8, HMGN1, SIRT1, KMT2C, SMC2, ZNF576, BRPF1, LCORL, THOC5, KLF9, HMGB2, SIN3A, QSER1, RORA, RBBP5, SIX5, ARRB1, BHLHE40, MCM7, TBX2, ZNF586, NKX2-2, SP140, DRAP1, PHF8, HES1, FOXP3, NRL, SKP2, NR1H2, ZNF488, RXRA, ZNF449, KLF13, CREB3L1, PITX1, ZNF816, BRD1, PPP1R10, SIRT3, G3BP1, SP3, HDAC6, PHTF2, S100A9, MED26, TOX, ARID1B, MTF1, CCNT2, TSC1, MRE11, ZNF785, SMC1B, RUNX1T1, RBL2, KAT5, THRAP3, U2AF1, PSIP1, MED9, NUCLEOLIN, NCOR1, HOXB7, NANOG, ZC3H10, REST, ZBTB40, ZNF607, KLF7, ARNT, ELL, SMARCA5, HOXD11, NSD3, NCOA4, ZBTB26, ZFP37, REPIN1, BNC2, ZBTB4, DYRK1A, TEAD4, RBM26, ZNF431, JARID2, ISL1, ZNF791, FOS, BCL11B, MPHOSPH8, ZNF569, NFATC1, CDK6, STAG3, TBL1XR1, IRF8, ZFX, CERS6, ZBTB49, ZNF680, SPI1, RHOXF2B, ZNF830, RUNX3, CHAT, PCGF1, PHF10, PDS5B, NEDD4, TRRAP, MLLT10, ZNF623, SP140L, SMAD9, SNRNP70, EHMT1, CPSF6, MED8, E2F5, HOXB8, JUND, COIL, ERCC6, HMBOX1, MSX2, SUPT16H, RBM22, OSR2, DDX17, NR2E1, GTF3C5, ZNF660, TBPL1, TERF2, TP63, FOXO4, HSF4, ZFHX4, BCL6B, POU2AF1, IRX5, PAX5, TAL1, SS18L1, L3MBTL2, TASOR, KDM5B, USF3, PAXIP1, CPSF1, MYCN, HNF4G, ETV5, LMO1, HJURP, RAD21, HOXC8, NSD2, WIZ, ZNF257, INTS5, ZNF263, GTF2F2, LMO2, WWTR1, ZBTB38, DR1, TEAD1, LEF1, CEBPA, RFX2, SP2, SOD1, ORC1, MEIS2, KAT7, ZNF444, MEPCE, PBX3, ZNF57, TAF7, KDM2B, CNOT3, ATF6, SON, VCP, NR2F1, HDAC1, GATA2, ZNF674, NCOA2, NCOA3, DMC1, EGR2, ZNF207, ATF3, ZNHIT1, DPF2, GATA3, SETX, SLBP, KLF15, ING5, ERG, ZNF410, GLI4, ZNF337, ZNF609, ZHX1, ZIC2, OGA, USP22, ZNF143, ZNF692, NAT10, CSTF3, TIGD3, ZNF382, MDM2, ZSCAN20, ZBTB46, NFRKB, ZNF264, SMARCA4, PHF21A, CD74, EVX1, NCAPG2, TFCP2L1, ZNF215, CTR9, ZNF619, HNRNPK, TOP2B, PKM, CSDE1, ZNF214, MIER1, ZFP82, HSP90B1, GATAD2B, NCOA5, ZNF532, HIVEP3, CPSF3, TCEAL8, DCP2, ZNF101, IRX2, MTA2, SIX2, ZKSCAN8, RUVBL2, ZFP14, ZNF84, ZBED4, NELFCD, DDX20, ZNF175, OVOL3, AHDC1, UBE2A, UBE2I, ZNF41, DUX4, NR0B1, PCGF2, HEY1, HNRNPL, ZNF239, SHOX2, LIG4, TAF5L, SRSF7, PHF13, PBX2, RBM34, DIDO1, TCF7L1, BANF1, TFAP2A, PBX4, NR2F6, ZNF662, ZNF709, ZNF34, YEATS2, NKX3-1, BRCA2, ZNF227, KLF12, ZNF764, SETD2, RYBP, TBXT, PPP2CA, BMI1, KDM5C, SUMO1, NR5A2, FIP1L1, HOXA13, MED16, ZSCAN32, TGIF2, SPIN1, BACH2, ZNF704, ZBTB21, SFPQ, ZBTB48, GMEB1, EZH2, CCND2, AATF, ZNF510, MAZ, HOXD9, ESRRA, PCF11, BCLAF1, ZNF211, SOX1, PRDM6, PHB1, E2F4, NFE2L2, AHRR, ESRRB, ZNF354C, LIN28B, CBFB, BATF3, NPAS2, RFXANK, ASXL2, ZNF425, ZSCAN16, SAG, ZNF691, ZNF574, REL, ZNF485, E4F1, PRDM5, CDT1, RORC, ZMYND11, ZNF77, FOXF1, TP53, MORC2, HOXC9, MTOR, XRCC1, ZNF281, ZNF865, CDX4, BCL10, TRIM25, GLIS1, MBD6, UBR5, YY2, HDAC9, NKX2-3, PURB, CHD1, GTF3C2, ZNF773, CREM, ELOA, PAX2, TFEB, ZNF48, LIN9, PTEN, ZBED5, ZNF138, STAT4, NELFE, ZNF213, SOX5, SMC4, PHB2, MZF1, ZNF608, PCBP2, CPSF7, FANCM, INSR, DKC1, ZNF678, RARA, GABPB1, TUT4, TAF15, ARID5B, ID1, TRERF1, NR4A3, ZNF224, CDC5L, SOX11, ZFC3H1, HBP1, PHF2, ZNF316, EGR1, TET2, ZNF646, RBBP4, HIC2, BRCA1, ZC3H8, FUS, GTF2H2C, TOE1, PBRM1, CHD4, CTCFL, TEF, NR2E3, ERCC2, SNAI1, NXF1, MED12, CGGBP1, HK2, PCGF6, TET3, OTX1, ZBTB43, FOXB1, NUDT21, ARID3A, MATR3, RFX5, RNF20, PRDM4, GLI1, SET, GATAD2A, GZF1, HEXIM1, KAT2B, DDIT3, ZNF555, ZFY, SETD1A, NLRP2, KLF14, PBXIP1, ZNF786, AR, ZNF486, PDS5A, CPSF4, AKNA, ZSCAN31, FOXJ2, ZNF433, YY1, PHF12, KMT2B, EBNA1BP2, SS18, ZNF514, CIC, TFDP2, TCF12, ZNF12, MTF2, ZNF770, YBX1, ID3, GFI1, ZNF658, PTBP1, SIN3B, SP4, MLLT1, HINFP, ZFP62, HOXC5, ARID1A, NELFB, SRSF4, KLF4, RBFOX2, ZNF550, E2F7, ZNF221, MYF6, BICRA, KLF10, ZNF248, SUV39H1, LRWD1, GLIS3, ZNF76, HES5, POGZ, ALKBH1, CUL4B, ZNF212, ZNF737, ZNF585B, HIC1, NOTCH1, GLMP, ZNF7, ZSCAN4, PAPOLG, ILK, ZNF253, LRIF1, MEN1, ZNF282, PRMT1, ZC3H11A, GPN1, EMX1, MED21, CXXC1, ZNF300, ZBTB20, FOSB, WDR5, ZNF570, PHF5A, NIPBL, KMT2A, ATF7, MESP1, XRCC5, BHLHE41, ZNF593, SOX3, ASF1A, TEX10, ZKSCAN1, DNMT3A, CUX1, ESRRG, ZNF436, ZNF622, ZNF30, PARP1, ZNF280A, PDX1, HMGB1, ZNF396, MECP2, DCP1A, ZNF37A, SATB2, PRDM2, WAS, NRIP1, HOXB5, PRKCQ, PAF1, ZNF75A, THAP4, ZFP91, MAFB, ATF4, ATAD3A, TRIM24, LBX2, JMJD1C, RBBP7, IKZF1, JUN, NHLH1, KAT6A, ZNF629, BRD2, DMRT2, ZBED2, ZNF384, ZBTB5, CEBPD, POU2F2, ZNF397, RB1, CBX3, BAHD1, CBX7, ZNF133, PGBD5, LMNA, SMAD3, ASCL1, ONECUT1, FOXK1, DBP, BCORL1, KDM3A, NR1D1, FUBP3, ZNF317, ZNF549, INTS15, MED31, APOBEC3B, NPM1, ZNF701, BRD4, INTS13, HOXD1, ZNF18, ZNF587, FLI1, GNL3, NOTCH3, ZNF250, LCOR, ZNF256, SRF, NFE2L3, ZBTB3, SIX1, MYOCD, CDK12, APC, ZNF687, ZNF140, THRB, RAG2, POU5F1, ZFP64, PTBP3, IKZF5, ZNF311, HDAC2, CBX6, ZNF225, NR2F2, HBZ, SAP130, SAMD1, ZNF507, ID4, ZNF343, ANAPC1, CUL3, GRHL3, CSNK2A1, CBX1, ZNF501, RIOX2, THRA, TGIF2LX, SOX8, ZNF592, IRF4, CPSF2, NPAT, ZNF775, NELFA, RBM39, SRPK1, TAF1C, ZSCAN18, MRTFB, TBX18, ILF3, TWIST1, ZNF696, SMARCE1, CTNNB1, RXRB, YBX3, ZNF329, SOX13, ZMAT3, BCL9, SCML2, NBN, AFF4, CHCHD3, SRSF3, ARID2, ZFP69B, ZNF217, ZNF20, F2RL1, DNMT1, HHEX, PATZ1, ZNF572, ZMAT4, ZNF460, ELF3, MYBL1, ZNF780A, E2F1, LMTK3, L3MBTL3, SOX15, MYNN, TRIM37, HESX1, ZSCAN9, ZNF639, FOXH1, MYB, CHD2, ELAVL1, ZSCAN12, TCF15, HOXC11, CSTF2, DMAP1, UBE3A, ZFP30, ZNF276, UBTF, FXR2, ZNF302, ZNF598, ZNF398, GLIS2, NFATC3, COPS2, RCOR1, LHX6, ZNF626, CASP8AP2, DNA2, MNT, ZNF155, IRF1, CBFA2T2, ZNF784, RAC1, TTF2, GATA6, HAND2, ZUP1, HDGF, ZNF195, NFIX, GTF2H2, SCMH1, ZNF79, RARG, RBL1, CBX5, FANCD2, ZNF579, TRMT112, HNF4A, ZNF326, ZBTB42, LIN54, ZNF266, ZNF16, U2AF2, SALL3, POU2F3, HIF3A, SREBF1, MAX, KDM6A, RBM25, LYL1, ZNF526, TERF1, GABPB2, HEMK2, BACC1, ZNF44, SERPINE1, MEOX2, HSPA1A, BCL11A, ZBTB24, TAF3, ZNF2, SUPT20H, STAT1, DLX5, ZNF165, ZBTB6, CCAR2, IGF1, ZMAT5, GRWD1, XBP1, ZNF772, MITF, INTS3, KLF17, ALKBH3, NFKB2, HOXB13, AHR, ZFP1, NKX2-5, NFKB1, HAT1, FOXN3, SNAPC4, MCM2, TAF1, ZGPAT, ZFP36, NUP93, FOXQ1, PAX7, ZFP42, NFIB, JMJD6, MEF2A, NFAT5, ZNF441, NR3C1, HNRNPC, BBX, IRF3, ICE2, RIOK2, SOX9, ZNF189, ELK3, POLR2C, NFATC2, HIVEP1, METTL3, ZSCAN5C, GTF2A2, NRP2, AKAP8, FOXC2, RBM15, ZNF521, ALOX5, LARP7, ZNF611, ZNF354B, ELK1, HOXA9, SMARCAL1, RELA, ARID4A, NFATC4, INTS12, HOXB2, YTHDC1, ZBTB44, ZNF350, FOSL2, HOXA11, NUTM1, ALYREF, ZNF768, DDX5, ZNF547, NEIL1, GRHL2, HOXD13, CREBL2, CCNE1, ZNF543, SMARCA1, MXI1, CCNT1, ZNF777, SRSF9, ZNF717, XRCC4, HLF, HOXD4, TBX3, CRTC1, SMAD2, MLLT6, ZNF544, HMGXB3, NUP153, TERT, SUPT6H, ZNF124, RFX7, E2F3, ZKSCAN3, HOXA4, SMARCB1, SMC3, ELANE, CBX2, MTA1, MAF, ZNF583, BMAL2, TAF9B, NKRF, ZNF408, SKIC8, NFYA, BATF, ZNF184, FOXA1, IKZF4, ASXL3, NEUROD2, MIF, IKZF2, ZNF17, CDK9, BRF1, GTF3A, FOXR2, SCRT1, ZNF473, SCML4, ZNF205, LDB1, ISX, USF1, PRKDC, JRK, NRF1, STAT6, DEK, ZNF695, KDM5A, NAIF1, WDHD1, BMAL1, NR3C2, ZNF112, ZNF83, SP7, WRNIP1, PSMD1, RUNX1, ZNF671, MYC, ETV2, LRRFIP1, MGA, HOXB6, ZNF407, ZNF700, MKI67, MAF1, SETD7, ZBTB9, ZNF19, NR0B2, TFE3, KLF5, FOXD3, ZNF699, ZNF530, POU2AF2, NFE2L1, ASXL1, SMARCC1, MLLT3, YWHAZ, SMYD3, ZNF347, ZNF697, PYGO2, ETS2, ZNF25, SP110, ZNF432, KDM1B, ZMIZ1, HOXB1, DDX11, PHC1, DACH1, GLYR1, TCF7, ZNF197, BCOR, MED6, ZNF134, ZNF132, KCMF1, AFF1, FOXM1, DNMT3B, TRIP13, SF3B1, EPAS1, SUPT5H, NCAPG, NUP98, ZNF580, ZNF713, ZMYM3, TCF3, VPS72, MIER2, ZNF565, EP300, ELF1, ZNF274, CSE1L, RTF1, PRDM11, TLX1, PRRX2, ZNF597, ETV6, IFI16, CDK8, ZNF333, ZNF529, FEZF1, UBP1, FOXK2, CDC73, BUB3, ZSCAN21, ZNF490, EEA1, EGFR, RAG1, UPF1, PKNOX1, ZNF230, CDKN1B, BRWD1, ZBTB33, ASH2L, FOXC1, ZNF23, SNAI2, CSDC2, MYBBP1A, CBX4, ZBTB14, LDB2, MAPK1, BRD8, MSC, ZNF277, HOXC13, HCFC1, TCF4, FOSL1, ZNF296, ARHGAP35, ZNF581, HNF1A, ZNF346, HNRNPH1, ELL2, LHX4, ZNF223, ZNF518A, MIXL1, MED7, E2F6, PRDM10, PCNA, HES4, ZNF670, AIM2, JUNB, FOXO1, E2F8, ZNF426, DDX55, ZNF26, ZNF148, OLA1, HMGN4, AHCTF1, HIF1A, FUBP1, ZBTB11, MXD4, DLX6, TFAP2C, PRMT6, EP400, ZNF747, BCL6, MED22, MED1, GUCY1B1, PRDM15, PIAS4, ZNF484, GPS2, FOXS1, ZNF331, IRF9, ASCL2, KANSL1, ZNF560, RARB, PHIP, ZNF614, MBD4, NETO2, TP53BP1, ZSCAN5B, ZNF740, TP73, POLA1, PGR, KDM5D, WT1, ZSCAN23, ZNF292, PPP2R1A, NCBP1, ZSCAN29, SRSF1, GPBP1L1, SRCAP, PALB2, TBX5, PRDM1, TRMT13, HOXA5, SNAPC1, ARID4B, SKI, PHOX2B, MBD1, ZNF335, EOMES, TRPS1, SNAPC2, TCF7L2, BAHCC1, DONSON, ZNF142, ZNF169, NONO, ZSCAN26, ZNF839, ZNF92, RORB, TSHZ1, SVIL, POU6F1, CDX1, CAMTA1, RBM17, ZNF8, MAML3, ETV3, ZFP3, EHF, HECTD1, CRTC2, THAP11, ZNF552, ZNF557, GABPA, TFCP2, PRMT5, XPO1, ATF7IP, ZBTB17, GFI1B, ZNF624, PAX6, PPARGC1A, MLX, BPTF, YAP1, CEBPB, DDX39B, RAD51, ZNF655, MIER3, HMG20B, SMAD5, THAP7, TOP1, DZIP1, TLX3, JAZF1, PROSER1, MED4, GATAD1, PROX1, PDHA1, RREB1, ING4, ZNF615, AGO2, NR5A1, PLSCR1, ZNF605, SLFN5, CREB1, ZNF761, CTBP1, CRX, TAF2, ZEB2, RNASEH2A, CIITA, CHUK, ZNF445, ADNP, FOXF2, CASP3, VGLL1, GTF2F1, RELB, KANSL3, ESR1, HOXA3, BDP1, ZNF219, GTF2E2, ZXDB, XRCC6, TSC22D2, FOXJ3, ADNP2, SCRT2, TCEA2, TSC22D4
